Paper: PMC12552748
Source: Rummagene, which extracts columns of genes from supplementary tables. Genes are given as human symbols even where the study used another organism, and not in the table's order.

Column: 41598_2025_Article_21199.nxml-Table_1-Symbol
Genes (20): EFR3A ASCC3 TTC39A PDGFB TRMT1 ATP5MC2 MPC2 GAPVD1 FBXL19 RHNO1 MDFIC SHPRH RPL6 CTNNA1 ZNF639 CCND3 LARP4 ERBB2 TJP1 RNF38

Column: 41598_2025_Article_21199.nxml-Table_2-Symbol
Genes (20): ZNF43 MYB ESR1 ITGB6 PRKAR1A MPHOSPH9 DNMT3A AKR1C3 ASTN2 CEP170 SLC6A8 CYRIB SUSD4 PFKFB3 IKZF2 SYNE2 CCND3 CPEB4 CXCL12 BACE1
